Paper: PMC12561472
Source: Rummagene, which extracts columns of genes from supplementary tables. Genes are given as human symbols even where the study used another organism, and not in the table's order.

Column: EXP2-5-20240022-s009.xlsx-Table_S3-Table_S3_Inflammatory_genes_and_cytokine_score_related_to_Figure_3_Figures_S5-6
Genes (201): ABCA1, ABI1, ACVR1B, ACVR2A, ADGRE1, ADM, ADORA2B, ADRM1, AHR, APLNR, AQP9, ATP2A2, ATP2B1, ATP2C1, AXL, BDKRB1, BEST1, BST2, BTG2, C3AR1, C5AR1, CALCRL, CCL17, CCL2, CCL20, CCL22, CCL24, CCL5, CCL7, CCR7, CCRL2, CD14, CD40, CD48, CD55, CD69, CD70, CD82, CDKN1A, CHST2, CLEC5A, CMKLR1, CSF1, CSF3, CSF3R, CX3CL1, CXCL10, CXCL11, CXCL6, CXCL8, CXCL9, CXCR6, CYBB, DCBLD2, EBI3, EDN1, EIF2AK2, EMP3, EREG, F3, FFAR2, FPR1, FZD5, GABBR1, GCH1, GNA15, GNAI3, GP1BA, GPC3, GPR132, GPR183, HAS2, HBEGF, HIF1A, HPN, HRH1, ICAM1, ICAM4, ICOSLG, IFITM1, IFNAR1, IFNGR2, IL10, IL10RA, IL12B, IL15, IL15RA, IL18, IL18R1, IL18RAP, IL1A, IL1B, IL1R1, IL2RB, IL4R, IL6, IL7R, INHBA, IRAK2, IRF1, IRF7, ITGA5, ITGB3, ITGB8, KCNA3, KCNJ2, KCNMB2, KIF1B, KLF6, LAMP3, LCK, LCP2, LDLR, LIF, LPAR1, LTA, LY6E, LYN, MARCO, MEFV, MEP1A, MET, MMP14, MSR1, MXD1, MYC, NAMPT, NDP, NFKB1, NFKBIA, NLRP3, NMI, NMUR1, NOD2, NPFFR2, OLR1, OPRK1, OSM, OSMR, P2RX4, P2RX7, P2RY2, PCDH7, PDE4B, PDPN, PIK3R5, PLAUR, PROK2, PSEN1, PTAFR, PTGER2, PTGER4, PTGIR, PTPRE, PVR, RAF1, RASGRP1, RELA, RGS1, RGS16, RHOG, RIPK2, RNF144B, ROS1, RTP4, SCARF1, SCN1B, SELE, SELENOS, SELL, SEMA4D, SERPINE1, SGMS2, SLAMF1, SLC11A2, SLC1A2, SLC28A2, SLC31A1, SLC31A2, SLC4A4, SLC7A1, SLC7A2, SPHK1, SRI, STAB1, TACR1, TACR3, TAPBP, TIMP1, TLR1, TLR2, TLR3, TNFAIP6, TNFRSF1B, TNFRSF9, TNFSF10, TNFSF14, TNFSF15, TNFSF9, TPBG, VIP

Column: EXP2-5-20240022-s009.xlsx-Table_S3-Unnamed_1
Genes (142): AMH, BMP3, BMP4, BMP6, BMP7, BMP8B, CCL11, CCL16, CCL17, CCL18, CCL19, CCL2, CCL20, CCL22, CCL23, CCL25, CCL27, CCL28, CCL3, CCL3L1, CCL4, CCL4L2, CCL5, CCL7, CCL8, CD40LG, CD70, CERS1, CLCF1, CSF1, CSF2, CSF3, CXCL1, CXCL10, CXCL11, CXCL12, CXCL16, CXCL2, CXCL3, CXCL5, CXCL6, CXCL8, CXCL9, EBI3, EDA, FASLG, FGF11, FGF13, FGF18, FGF19, FGF2, FGF22, FGF23, FGF7, FGF9, GDF10, GDF11, GDF15, GDF7, GDF9, GH1, HBEGF, HGF, IFNA1, IFNA2, IFNB1, IFNG, IFNL1, IFNW1, IGF1, IL10, IL12A, IL12RB1, IL12RB2, IL13, IL15, IL16, IL17C, IL18, IL18R1, IL1A, IL1B, IL1RN, IL2, IL20, IL21, IL22, IL23A, IL23R, IL24, IL26, IL27, IL2RA, IL32, IL33, IL4, IL5, IL6, IL7, INHBA, INHBE, LIF, LTA, LTB, MIF, OSM, PDGFA, PDGFB, PDGFC, PDGFD, PF4, PF4V1, PPBP, SCYL1, SCYL2, SCYL3, SPP1, TAFA1, TAFA2, TGFA, TGFB1, TGFB2, TGFB3, TNF, TNFSF10, TNFSF11, TNFSF12, TNFSF13, TNFSF13B, TNFSF14, TNFSF4, TNFSF8, TNFSF9, TPO, TSC1, TSLP, TXLNA, VEGFA, VEGFB, VEGFC, XCL1, XCL2

Column: EXP2-5-20240022-s014.xls-Sheet_2-names
Genes (118): ACTB, APOBEC3H, AREG, CCL4, CCL5, CD320, CD69, CD70, CD74, CD8B2, CDKN2A, CEMIP2, CFL1, CIMAP1B, CSKMT, CST3, CST7, CTLA4, CXCR4, CYBA, DDIT4, DUSP5, EDA, EFHD2, EGR1, ENC1, FABP5, FAM13A, FBXO32, FCN1, FCRL6, FGFBP2, GADD45A, GADD45B, GAPDH, GATD3, GNLY, GPR141, GSTM1, GZMA, GZMB, GZMH, H1-10, H1-2, H1-4, H1-5, H2AC11, H2AC14, H2AX, H2BC12, H2BC4, H3-3B, H3C10, H3C2, H4C6, HDGFL3, HERPUD1, HLA-C, HLA-DMA, HLA-DPA1, HLA-DPB1, HLA-DQA1, HLA-DQA2, HLA-DQB1, HLA-DRA, HLA-DRB1, HLA-DRB5, HMGB2, HSP90B1, ID2, IER2, IER5L, IFITM1, IFITM2, IFITM3, IFNG, IRF1, ITGAM, JCHAIN, KLF10, LGALS1, LILRB1, MAP3K8, METRNL, MSC, MT1E, MT2A, MYL6B, MZB1, NFIL3, NKG7, PDLIM1, PLBD1, PPIB, PRDM1, PROK2, PTTG1, RHOB, S100A12, S100A4, S100A6, S100A8, S100A9, SAP30, SGK1, SH3BGRL3, SLC25A29, SOCS1, SOCS3, SPI1, SRGN, TESC, TMSB10, TSC22D3, TXNDC5, VCAN, XCL2, ZEB2

Column: EXP2-5-20240022-s014.xls-Sheet_3-names
Genes (178): ACOT7, ACTB, ACTG1, ALYREF, AP3M2, APOBEC3H, AREG, ARID5B, ARPC3, ATF3, ATG2A, ATP5F1E, ATP5MG, B2M, BCL3, BHLHE40, BNIP1, BTF3, BTG1, BTG3, CCL5, CCNH, CD38, CD69, CD74, CD8A, CD99, CDCA7, CDKN2A, CEMIP2, CFAP20, CFL1, CHCHD2, CIMAP1B, CLEC2B, CNBD2, COTL1, CREM, CSRNP1, CST7, CTLA4, CXCR4, CYBA, DDIT3, DDIT4, DUSP1, DUSP10, DUSP2, DUSP4, DUSP5, DUSP8, EIF1, ENC1, FABP5, FAU, FCRL6, FGFBP2, FOS, FOSB, FTH1, FTL, GADD45A, GADD45B, GAPDH, GNAS, GNLY, GSTK1, GZMA, GZMB, GZMH, H1-10, H1-2, H1-4, H1-5, H2AC11, H2BC15, H2BC18, H2BC4, H3-3B, H3C1, H3C10, H4C6, HAUS3, HCST, HDGFL3, HERPUD1, HLA-C, HLA-DMA, HLA-DPA1, HLA-DPB1, HLA-DQA1, HLA-DRA, HLA-DRB1, HLA-DRB5, HMGB2, HSPA5, IDH2, IFITM1, IFITM3, IFNG, IRF1, ITGB2, JUN, JUNB, JUND, KLF6, KPNA2, LDHA, LEPROTL1, LGALS1, LY6E, MAP3K8, MAPK1IP1L, MCOLN2, MIF, MT1E, MT2A, MYL6, MYL6B, NFIL3, NFKBIA, NFKBIE, NKG7, NPDC1, NR4A2, OSER1, PDE4D, PELI1, PER1, PFN1, PIGA, PIM3, PMAIP1, PNRC1, POMZP3, PPIB, PPP1R15A, PRDM1, PSME1, PSME2, PTTG1, RBM3, RGS1, S100A4, S100A6, SAP30, SAT1, SBDS, SDE2, SERF2, SERTAD1, SERTAD3, SGK1, SH3BGRL3, SLC2A3, SLC7A5, SOCS1, SOCS3, SRGN, SRSF7, TENT5C, TESC, TLE5, TMSB10, TNFAIP3, TP53INP1, TPT1, TSC22D3, TUBB2A, UBALD2, UBC, UBE2S, VIM, YBX3, YPEL5, ZFP36, ZFP36L2, ZNF683

Column: EXP2-5-20240022-s006.xls-Sheet_2-names
Genes (219): ABCB9, ACADVL, ACTG1, AIF1, ALG5, ANKRD28, ANKRD36, ANXA1, ANXA2, AQP3, ARSA, ATP1B3, B2M, BCL2L11, BMP8B, CADM1, CALU, CANX, CASP3, CCDC167, CCR10, CD27, CD320, CD38, CD59, CD99, CEBPD, CEP128, CFLAR, CHID1, CHPF, CITED2, CKAP4, CLPTM1L, CPEB4, CPT1A, CRELD2, CST3, CTSD, CTSH, CXCR4, DDIT4, DDOST, DERL1, DERL3, DNAJB11, DNAJC1, DNAJC3, EDEM2, ELL2, EMC7, ENTPD1, ERGIC3, ERLEC1, ERN1, FCER1G, FCN1, FCRL5, FKBP11, FKBP2, FKBP5, FNDC3A, FNDC3B, GAB1, GADD45B, GALNT2, GAPDH, GAS6, GGH, GLCCI1, GMPPA, GMPPB, GYG1, H1-10, H1-2, H1-4, H2AJ, H3-3B, HCST, HDLBP, HERPUD1, HIPK2, HLA-A, HLA-C, HM13, HSP90B1, HSPA13, HSPA5, HYOU1, IER2, IFI27L1, IFITM3, IL6ST, IQGAP2, ITM2C, JCHAIN, KDELR2, KDM5D, KLF10, LGALS1, LGALS3, LILRB4, LIME1, LMAN1, LMAN2, LRPAP1, LYZ, MAN1A1, MANEA, MANF, MYDGF, MYO1D, MZB1, NANS, NCLN, NEU1, NFKBIA, NT5DC2, NUCB1, NUCB2, OSTC, P4HB, PDIA4, PDIA5, PDIA6, PDK1, PDXK, PELI1, PIGT, PLBD1, PLD3, PPA1, PPIB, PRDM1, PRDX4, PSAP, RHOB, RPN1, RPN2, RRBP1, S100A10, S100A11, S100A12, S100A4, S100A6, S100A8, S100A9, SAR1A, SAR1B, SCARB2, SDC1, SDF2L1, SEC11C, SEC14L1, SEC24A, SEC24D, SEC61A1, SEC61B, SEC61G, SEL1L, SELENOS, SELPLG, SEMA4A, SERF2, SERPINA1, SGK1, SIL1, SLAMF7, SLC17A9, SLC1A4, SLC35B1, SLC38A5, SLC44A1, SOCS3, SPATS2, SPCS3, SPN, SRGN, SRM, SRPRB, SSR1, SSR3, SSR4, STAG3, STT3A, SURF4, TBXAS1, TENT5C, TFRC, THEMIS2, TIMM17A, TMED10, TMED9, TMEM107, TMEM208, TMEM258, TNFRSF17, TOR3A, TP53INP1, TRAM2, TRIB1, TSC22D3, TXN, TXNDC11, TXNDC15, TXNDC5, TYMP, TYROBP, UAP1, UBA5, UBALD2, VCAN, VIM, VSIR, WARS1, XBP1, YIF1B, ZBP1, ZNF593

Column: EXP2-5-20240022-s006.xls-Sheet_3-names
Genes (116): ALYREF, AREG, ARL4A, ARRDC4, ATF3, BACH1, BCAS2, BCL2L11, BCLAF1, BNIP1, BTG1, BTG3, CCDC59, CCNH, CD69, CD83, CFAP20, CNBD2, CSRNP1, CXCR4, CYCS, DDIT3, DDX21, DDX47, DPH3, DUSP1, DUSP5, EIF1, EIF1B, EIF5A, ELL2, FAU, FKBP5, FOS, FOSB, FTH1, GAB1, GPR183, H1-4, H3-3B, HLA-A, HLA-B, HLA-C, HSPA13, IFITM1, IFITM3, IL6, IRF1, IRS2, JCHAIN, JUN, JUNB, JUND, KBTBD2, KLF6, KLF9, LAPTM5, LCN8, LMNA, MAP3K8, MAPK1IP1L, MYADM, NECAP1, NFIL3, NFKBIA, NFKBIE, NR4A2, PELI1, PER1, PIM1, PIM2, PIM3, PLIN2, PMAIP1, POLR1F, PPIB, PPIF, PPP1R15A, PPP1R15B, PRDM1, PTGER4, RBM38, RBM39, RBM7, RGS1, RGS2, RHOH, RNMT, RRP12, SAT1, SBDS, SDE2, SESN1, SLC2A3, SNX9, SOCS1, STAG3, TAMALIN, TENT5C, TNFAIP3, TP53INP1, TPT1, TRA2B, TRMO, TSC22D3, TUBA1A, TXNDC5, UBALD2, UBC, UBE2S, XBP1, YBX3, YPEL5, ZFP36, ZFP36L2, ZNF669

Column: EXP2-5-20240022-s011.xls-Sheet_2-names
Genes (479): ACSL1, ACTB, ACTG1, ADAMTS2, ADIPOR1, ADISSP, ADM, AGFG1, AGPAT2, AGTRAP, AIF1, ALDH2, ALDOA, ALOX15B, ALOX5AP, AMPH, ANG, ANXA1, ANXA2, ANXA2R, AP1S1, AP3S1, APMAP, APOBEC3A, AREG, ARF1, ARHGDIB, ARL4A, ARL8A, ARLN, ARPC1B, ARPC2, ARPC3, ARPC5, ARRB2, ASB1, ASGR2, ASPH, ATP5F1B, ATP5F1E, ATP5MC2, ATP5MC3, ATP5MF, ATP5MG, ATP5MJ, ATP5MK, ATP5PB, ATP5PF, ATP6V0B, ATP6V0C, ATP6V0D1, ATP6V0E1, ATP6V1G1, B2M, BCAT1, BCL2A1, BCL3, BFAR, BLOC1S1, BLVRB, BRI3, BRK1, BTF3, C1orf162, CALHM6, CALM1, CALM2, CALM3, CAP1, CAPNS1, CAPZB, CARHSP1, CAVIN3, CBX6, CCDC71L, CCND3, CD163, CD53, CD63, CD99, CDA, CDKN1A, CDKN2D, CEACAM4, CEBPB, CEBPD, CELA1, CETP, CFL1, CHCHD2, CIAO2A, CITED4, CLEC2B, CLIC1, CLP1, CLU, CNBP, CNIH4, COPE, CORO1A, COTL1, COX4I1, COX5A, COX5B, COX6A1, COX6B1, COX6C, COX7A2, COX7A2L, COX7B, COX7C, COX8A, COXFA4, CREG1, CSGALNACT2, CST7, CSTA, CSTB, CTSB, CTSD, CTSL, CTSZ, CXCR4, CYBA, CYSTM1, DAZAP2, DBI, DBNDD2, DDIT4, DHFR, DNAJC25-GNG10, DSC2, DYSF, ECHDC3, EEF1A1, EEF1B2, EFHD2, EHD1, EIF1, EIF3F, EIF3K, ELOB, EMP3, ENO1, ETS2, FAM107B, FAM20A, FAM89A, FAU, FCER1G, FCGR2B, FGR, FKBP1A, FKBP5, FLT3, FLVCR2, FMN1, FOLR3, FPR1, FTL, G6PD, GABARAP, GADD45A, GADD45B, GADD45G, GAPDH, GASK1B, GATD3, GBP2, GBP5, GCA, GCHFR, GLIPR2, GLRX, GLUL, GMFG, GNAI2, GNB2, GNG10, GNG5, GPER1, GPSM3, GPX1, GRB10, GRN, GRPEL1, GSR, GSTM1, GYG1, H1-0, H1-10, H1-2, H1-4, H2AJ, H2AZ1, H2BC12, H3-3A, H3-3B, HAUS4, HBEGF, HBP1, HEBP2, HIGD2A, HINT1, HLA-A, HLA-B, HLA-C, HLX, HMGB2, HMGB3, HMGN2, HMOX1, HNRNPA1, HNRNPA2B1, HNRNPC, HP, HPGD, HTRA1, ICAM4, ID1, ID2, IER5L, IFITM2, IFITM3, IFNGR1, IFNGR2, IGFBP2, IGFBP7, IL1R2, IMPA2, IMPDH1, IRF1, IRF2BPL, ITGAM, ITGB1BP1, ITGB2, JCHAIN, JDP2, KCTD5, KLF10, KLF9, LAMTOR1, LAMTOR4, LAPTM5, LCP1, LDHA, LGALS1, LGALS3, LILRA5, LILRB2, LIN7A, LITAF, LMO2, LTA4H, LTAP1, MACROH2A1, MAFB, MAFF, MAOA, MAP1LC3B, MAP3K8, MARCHF2, MARCO, MBD2, MCEMP1, MCTP2, METRNL, MFGE8, MGAT1, MGAT4A, MGST1, MIDN, MMP25, MS4A4A, MSN, MSRB1, MSRB2, MT1E, MT1F, MT1X, MT2A, MXD1, MYD88, MYL12A, MYL12B, MYL6, MYL6B, NAA38, NACA, NAMPT, NCF1, NDUFA1, NDUFB3, NDUFB9, NDUFS5, NECTIN2, NFIL3, NFKBIA, NINJ1, NKG7, NME4, NMRK1, NOP10, NPL, NT5C3B, NUCB1, NUP214, OAZ1, OST4, OSTF1, PAG1, PCBD1, PCBP1, PDK4, PECR, PER1, PFKFB3, PFN1, PGAM1, PGD, PGK1, PHC2, PIM1, PIM3, PKM, PLAAT3, PLAC8, PLBD1, PLD3, PLIN2, PLIN3, PLP2, POLR1D, POLR2K, POMP, PPARG, PPBP, PPDPF, PPIA, PPP4C, PRDX2, PRDX3, PRDX5, PSMA6, PSMA7, PSMB1, PSMB3, PSMB6, PTGER2, PYCARD, RAB13, RAB20, RAB31, RAB5IF, RAB7A, RAC2, RACK1, RBM3, RETN, RHOA, RHOG, RHOU, RILPL2, RNASE1, RNASE2, RNASE4, RNF144B, RNF7, ROMO1, RRAS, S100A10, S100A11, S100A12, S100A4, S100A6, S100A8, S100A9, SAMSN1, SAP18, SAP30, SAT1, SCO2, SDCBP, SEC11A, SEC61B, SELENOW, SELL, SERF2, SERINC2, SERP1, SERPINB1, SH2B2, SH3BGRL3, SHKBP1, SIGLEC14, SLC25A25, SLC25A3, SLC25A5, SLC25A6, SLC35D2, SLC39A8, SMAD1, SMDT1, SMIM3, SNX3, SOCS3, SOD2, SPI1, SRGN, SRI, SRP14, SRP9, SRSF9, SRXN1, ST14, STOM, STX10, SULT1A1, SUMO1, SUMO2, TAF10, TAGLN2, TALDO1, TCN2, THBS1, THRA, TIMP1, TKT, TMA7, TMEM167A, TMEM230, TMEM258, TMEM39A, TMEM70, TMSB10, TMSB4X, TMT1B, TNF, TNFAIP6, TPI1, TPM3, TPST1, TPT1, TRAPPC1, TRIM7, TSC22D3, TSPO, TUBB, TXN, TXNIP, TYMP, UBA52, UBALD2, UBE2D3, UBE2J1, UBL5, UBTD1, UCP2, UPP1, UQCR10, UQCR11, UQCRH, VAMP5, VAMP8, VAT1, VDAC2, VIM, VSIG4, VSIR, WWC3, YBX1, YWHAZ, ZBTB16, ZBTB43, ZFAND2A, ZFPM1, ZNF350, ZNG1A, ZYX

Column: EXP2-5-20240022-s011.xls-Sheet_3-names
Genes (750): ABRACL, ACP5, ACSL1, ACTB, ACTG1, ADAM9, ADAMTS2, ADIPOR1, ADM, ADNP2, AGTRAP, AIF1, AKIRIN2, ALDOA, ALYREF, ANAPC11, ANKRD22, ANKRD28, ANPEP, ANXA1, ANXA2, ANXA2R, AP2S1, APH1A, APOBEC3A, APOL1, APOL6, AQP9, AREG, ARF1, ARF5, ARF6, ARHGDIA, ARHGDIB, ARID5B, ARL4A, ARL8A, ARLN, ARPC1B, ARPC2, ARPC3, ARPC5L, ARRB2, ARRDC3, ARRDC4, ASGR2, ASPH, ATF3, ATF4, ATF7IP2, ATOX1, ATP13A3, ATP5F1B, ATP5F1D, ATP5F1E, ATP5MC2, ATP5MC3, ATP5ME, ATP5MF, ATP5MG, ATP5MJ, ATP5MK, ATP5PB, ATP5PD, ATP5PF, ATP6V0B, ATP6V0C, ATP6V0D1, ATP6V0E1, ATP6V1F, ATP6V1G1, B2M, B3GNT2, B3GNT5, BAG3, BCAT1, BCL2A1, BCL3, BCL6, BCL7B, BHLHE40, BLOC1S1, BLOC1S6, BLVRA, BLVRB, BRI3, BRK1, BTF3, BTG3, C12orf57, C19orf38, C19orf53, C1orf162, CALHM6, CALM1, CALM3, CAPNS1, CAPZB, CARD19, CCDC59, CCDC71L, CCNI, CCNK, CCNL1, CCR1, CD14, CD37, CD38, CD40, CD53, CD63, CD74, CD82, CD83, CDA, CDC42, CDCA4, CDKN1A, CDKN2D, CEBPB, CEBPD, CFL1, CHCHD2, CHMP2A, CHMP4B, CIAO2A, CIMAP1B, CIRBP, CLEC2B, CLIC1, CLP1, CLU, CNBP, CNN2, COG3, COMMD6, COPE, COQ10B, CORO1A, CORO1B, COTL1, COX14, COX4I1, COX5A, COX5B, COX6A1, COX6B1, COX6C, COX7A2, COX7A2L, COX7B, COX7C, COX8A, COXFA4, COXFA4L3, CSRNP1, CSTA, CSTB, CTNNB1, CTSA, CTSB, CTSD, CTSL, CTSZ, CUL1, CXCL8, CXCR4, CYBA, DAZAP2, DBI, DBNDD2, DCTN3, DDA1, DDIT3, DDIT4, DDX21, DDX5, DESI1, DNAJC25-GNG10, DNASE2, DNLZ, DSC2, DSE, DUSP1, DUSP2, DUSP5, DUSP6, DYSF, EAF1, EDF1, EEF1A1, EEF1B2, EEF1D, EEF2, EFHD2, EGR1, EHD1, EIF1, EIF3F, EIF3G, EIF3H, EIF3K, EIF4H, EIF5A, ELF4, ELOB, ELOC, ELOF1, EMP1, EMP3, ENO1, ENY2, EPSTI1, EREG, ERP29, ETF1, ETS2, FAM20A, FAM89A, FASTKD5, FAU, FBXO6, FCER1G, FCGR1A, FCGR2A, FCGR2B, FCGR3A, FCGRT, FKBP1A, FKBP8, FLOT1, FLT3, FLVCR2, FOS, FOSL1, FOXN3, FPR1, FTH1, FTL, FXYD5, FYB1, G0S2, GABARAP, GABARAPL1, GADD45B, GADD45G, GADD45GIP1, GAPDH, GAS6, GBP1, GBP2, GBP4, GBP5, GCH1, GDI2, GLIPR2, GLUL, GMFG, GNA13, GNA15, GNAI2, GNAS, GNB2, GNG10, GNG5, GPR183, GPSM3, GPX1, GRB2, GRINA, GRN, GRPEL1, GSR, GSTK1, GSTO1, GUK1, GYPC, GZF1, H1-0, H1-10, H1-2, H1-3, H1-4, H2AC19, H2AC25, H2AJ, H2AZ1, H2BC12, H2BC4, H3-3A, H3-3B, HAUS4, HBEGF, HCFC1R1, HCLS1, HDIP1, HIF1A, HIGD2A, HINT1, HLA-A, HLA-B, HLA-C, HLA-DMA, HLA-DPA1, HLA-DPB1, HLA-DRA, HLA-E, HLX, HMGA1, HMGN2, HMOX1, HNRNPA0, HNRNPA1, HNRNPC, HNRNPDL, HNRNPK, HNRNPL, HP, HSBP1L1, ICAM1, ID1, ID2, IDI1, IER2, IER3, IER5, IER5L, IFFO2, IFI27, IFI30, IFI35, IFI44, IFI44L, IFI6, IFITM1, IFITM2, IFITM3, IFNGR2, IL15RA, IL18, IL1B, IL1R2, IL1RAP, IL27, INSIG1, IQGAP1, IRF1, IRF2BP2, IRF2BPL, IRF7, IRF8, ISG15, ITGB2, JAK3, JDP2, JMJD6, JUNB, JUND, KLF10, KLF11, KLF4, KLF6, KLF9, KLHDC7B, KRT10, LAMTOR1, LAMTOR2, LAMTOR4, LAP3, LAPTM5, LCP1, LCP2, LDHA, LDLR, LGALS1, LGALS3, LGALS3BP, LHFPL2, LIMK2, LITAF, LMNA, LMO2, LST1, LTA4H, LTAP1, LY6E, LY96, MACROH2A1, MAD2L1BP, MAFB, MAFF, MAGOH, MAP1LC3B, MAP1S, MAP2K2, MAP3K8, MAPK1IP1L, MAPK6, MAPKAPK2, MAPRE1, MARCHF2, MARCKSL1, MARCO, MBD2, MCL1, MEF2D, METRNL, MGAT4A, MIDN, MIF, MMP25, MOB1A, MS4A4A, MSN, MSRB2, MT1E, MT1F, MT1X, MT2A, MTCH1, MTHFD2, MVP, MXD1, MXRA7, MYD88, MYL12A, MYL12B, MYL6, MYL6B, MYOF, MZT2B, NAA38, NAB2, NACA, NAMPT, NAPA, NCF1, NDUFA1, NDUFA2, NDUFA6, NDUFB3, NDUFB4, NDUFB9, NDUFS5, NECTIN2, NEDD8, NFIL3, NFKBIA, NFKBIE, NINJ1, NKG7, NLRP3, NME2, NMRK1, NOP10, NPC2, NR4A1, NRG1, NT5C3B, NXT1, OASL, OAZ1, ODC1, OST4, OTUD1, OXA1L, PABPC1, PARK7, PCBD1, PCBP1, PCGF5, PCIF1, PDE4B, PDK4, PER1, PFKFB3, PFN1, PGAM1, PGD, PGK1, PHACTR1, PHC2, PHLDA2, PI4K2A, PIM1, PIM3, PKM, PLAAT4, PLAC8, PLAUR, PLBD1, PLEK, PLEKHG2, PLIN2, PLIN3, PLK3, PLP2, PLSCR1, PNP, PNRC1, POLR1D, POLR1F, POLR2L, POMP, POMZP3, PPA1, PPDPF, PPIA, PPIF, PPP1CA, PPP1R15A, PPP1R18, PPP4C, PPP6C, PRDX2, PRDX5, PRELID1, PRMT2IP, PRR7, PSMA5, PSMA6, PSMA7, PSMB1, PSMB10, PSMB2, PSMB3, PSMB6, PSMB8, PSMB9, PSMD8, PSME1, PSME2, PTGER2, PTGS2, PTMA, PTP4A2, PTPN7, PYCARD, RAB13, RAB1A, RAB20, RAB34, RAB5C, RAB5IF, RAB7A, RAC1, RAC2, RACK1, RALGDS, RALY, RASGEF1B, RBCK1, RBM3, RBM39, RBM7, REC8, RELT, RFX2, RGCC, RGS10, RHEB, RHOA, RHOC, RHOG, RHOU, RIPK2, RNASE1, RNF11, RNF138, RNF139, RNF19B, RNF7, ROMO1, RRAGD, RRAS, S100A10, S100A11, S100A12, S100A4, S100A6, S100A8, S100A9, SAMD4A, SAP18, SAP30, SAT1, SBDS, SCAND1, SCO2, SDE2, SEC11A, SEC61B, SEC61G, SECTM1, SELENOH, SERF2, SERINC2, SERP1, SERPINA1, SERPINB1, SERPING1, SERTAD1, SERTAD2, SF3B5, SGK1, SH2B2, SH3BGRL, SH3BGRL3, SHKBP1, SLAMF7, SLC25A25, SLC25A3, SLC25A33, SLC25A5, SLC25A6, SLC2A3, SLC35D2, SLC66A2, SMAD7, SMIM13, SMIM3, SNRPB, SNRPD2, SNX3, SOCS3, SOD2, SPHK1, SPI1, SQLE, SRGN, SRI, SRP14, SRSF5, SRSF9, SRXN1, SSR2, ST14, STARD4, STAT1, STMP1, STOM, STX10, STX11, SUB1, SUMO1, SUMO2, SUMO3, SUPT4H1, TAF10, TAGLN2, TALDO1, TAMALIN, TAP1, TCF7L2, TCIRG1, TCN2, TGFB1, THBD, THBS1, TICAM1, TIMP1, TIMP2, TKT, TLE3, TMA7, TMEM107, TMEM167A, TMEM176A, TMEM176B, TMEM219, TMEM258, TMEM70, TMSB10, TMSB4X, TNFAIP3, TNFRSF12A, TNNT1, TOMM5, TOMM7, TP53INP2, TPD52L2, TPI1, TPM3, TPM4, TPST1, TPT1, TRAPPC1, TRIB1, TRIM69, TRIR, TRMT6, TSC22D3, TSPO, TUBA1A, TUBA1B, TUBA1C, TUBB, TUBB4B, TUBB6, TWF1, TXN, TXNL4A, TYMP, TYROBP, UBA52, UBALD2, UBB, UBC, UBE2D2, UBE2D3, UBE2J1, UBE2L6, UBE2M, UBE2S, UBL5, UBXN1, UCP2, UPP1, UQCR10, UQCR11, UQCRB, UQCRFS1, UQCRH, UQCRQ, USP12, VAMP5, VAMP8, VAPA, VDAC2, VIM, VSIG4, VSIR, WARS1, WDR1, WWC3, YBX1, YBX3, YPEL5, YWHAQ, YWHAZ, ZBTB43, ZC3H12A, ZFAND2A, ZFP36, ZFP36L1, ZFPM1, ZNF267, ZNF593, ZNF787, ZYX
